Paper: PMC10569225
Gene lists read by software from the paper's tables and supplementary files (Rummagene). Names were converted to human gene symbols, whatever the organism studied; row order is not kept.

Column: Table1.xlsx-Supp_Table_1-Gene
Genes (179): ABCA13 ABCC3 ABLIM3 ABR ACSL1 ADAM18 ADAMTS17 ADGRA1 ADSL AFF2 AGBL4 ALDH3A2 ALS2CL ANGPTL5 ANK3 ANKRD50 ANXA6 ATP2A1 ATP4B ATP6V1B2 ATRNL1 BCL2L11 BEND3 BICRA BLNK BMS1 BRIP1 C12orf56 C1orf94 CATSPERB CCDC158 CCR4 CDH23 CFAP44 CFH CHAMP1 CHD4 CHD7 CHIC1 CLUH COL7A1 COPA COPB2 COPG1 CPED1 CPSF1 CTAGE1 CTDSPL2 CUX2 DAPK3 DCLK1 DDX10 DMBX1 DNAH6 DNAH8 DNAJC13 DNAJC5B DSG2 DTHD1 DTNA EDNRA EEPD1 EFHB EIF4A2 EVL EYS FAT4 FBN2 FERMT2 FLI1 FRZB GABRG3 GAN GOLGA6L6 GREB1L GRIP2 GTPBP1 HAUS3 HLTF IARS1 IGF2BP2 INPP4B ITGA7 ITPR3 JAG1 KCNH3 KCNJ15 KDM3A KIF5A KIR2DL1 KIR2DL3 KIR3DL3 KMT2A LILRA2 LNX1 LRRIQ3 LVRN MAK16 MAPK8IP3 MAPRE2 MBOAT2 MED13L MLF1 MOSMO MYH9 MYOG MYOM2 NAA15 NALCN NBAS NBPF12 NCKAP5 NFATC2 NGFR NPC2 NPIPA1 NPRL3 NRROS ORC5 PES1 PIGS PIK3R4 PLPP1 PRKCH PRKRA PRSS2 PRSS3 PSTPIP2 PUS7L RAD51AP1 RAP1GDS1 RASA1 RASA2 RCC1 RELCH RGSL1 RIOK1 RNF44 RPRD2 RYR1 SAMM50 SEPTIN2 SEPTIN8 SERAC1 SESTD1 SF1 SHTN1 SLC26A4 SLC29A1 SLC5A2 SLIT3 SMARCA1 SNAI1 STAG2 STEAP3 STK38L SYCP2L TARBP1 TECPR2 TEK TEX14 THBS2 TIAM2 TLK2 TM2D2 TNFRSF10C TNRC6B TRABD2B TSEN2 UBE2B UNC13C USF3 VCAN WAC WASHC5 WDR5 WDR86 XRCC5 ZSCAN20
